Paper: PMC10808239 (part 6 of 8)
Gene lists read by software from the paper's tables and supplementary files (Rummagene). Names were converted to human gene symbols, whatever the organism studied; row order is not kept.

Column: 42003_2024_5790_MOESM6_ESM.xlsx-10_suclusters_Leuk-gene
Genes (1211): FXYD6, NFIX, LRRFIP2, CXCR4, COL15A1, AP1B1, IL10, ITGB3, BMP2, GMPR2, PPP1R14B, CD247, IRF8, MRPL41, DENND2D, DNM3, B2M, ARHGAP10, TRIM47, SRD5A1, MGLL, TTYH3, SLC44A2, IL6ST, DUSP6, CAPN2, ALKBH7, HSD17B8, TGFBI, NDFIP2, TNN, NFKBIZ, ENO2, GZMM, RASGEF1B, TNC, CCL5, CD84, CTSS, TMEM14A, ZDHHC4, IGBP1, C1QTNF3, PIM3, ID2, MYL6, SLC2A5, FNIP2, NUMB, SLC39A8, SOX9, VASN, S100P, MRPL12, DUSP2, MACROH2A1, MRPS33, SOX4, HLA-B, ECH1, WDFY1, DYRK4, CYBB, CCL20, DAB2, NDUFA9, RPL3, ATP6V1D, FYN, HLA-DRB1, CAVIN1, N4BP2, SPTSSA, UQCR11, NAA10, SLC6A8, TUBGCP2, LHFPL6, PPP1R15A, H1-0, COMMD3, SGCB, DCAF13, TIAM1, CCRL2, HLA-DQA2, IL4I1, TIMP1, DOCK5, ARPC3, LCP2, MRPL4, CPE, CKB, NFATC1, CAV2, GZMA, CD3G, TIMM9, APOBEC3G, SERPINH1, HSD3B7, MS4A6A, REL, ARPC5L, STC1, NR4A3, LEPROTL1, FRAT2, GPR65, PA2G4, SKAP2, THOP1, MRPL23, RBM47, TMSB10, GADD45B, TMIGD3, MT-ATP6, MYDGF, ATP6V1H, H1-10, MT-ND1, NFKB1, RALA, RPL22, COL3A1, BTBD10, RNPS1, CYRIA, SKIC3, CTSZ, EEF1A1, COL18A1, ATP1A1, PLAAT4, UXS1, CXCL1, MED21, CRABP2, STRADB, HLA-DMB, HMG20B, TOP1, TWF2, FBP1, CD14, G0S2, MATN2, GNG2, COL6A1, ACSL1, PRDX2, PCSK1N, SLC39A14, MLST8, PDHB, RPS27L, QKI, HSPA8, POLD4, CEBPG, NDUFA1, MAP2K3, TOMM22, EEF1B2, TREM1, HSPB2, SGK1, TKT, ATP5PO, GPX8, PPA1, RPLP2, MAFG, ZFR, ACP5, PRDX3, TSPAN15, CALU, ACTN4, TTC39C, CLEC11A, ZNF581, TK2, LTB, TTC3, IFT22, C5orf15, HDDC2, SDC4, ATP5F1C, BLVRA, OXA1L, PTPN22, WWP2, FCGRT, DPP3, HBEGF, TM9SF2, PTPRC, GNPTAB, ZFAND1, TENT5C, BCL2A1, MBOAT7, GPC1, C5AR1, NET1, NCOR2, SRGN, GPR84, SOCS3, SEC14L1, MERTK, KCTD12, TATDN1, PLD1, C12orf57, PPP3CA, RHOD, C15orf61, EFEMP2, RPS14, SERPINB9, MTX1, ITGAV, ENPP1, IDH3G, MEF2C, GLRX3, TMEM167A, YWHAQ, ACAT1, FAU, ERO1A, PNRC1, CD7, PGAM1, EXT1, RPL34, ATP5MC1, SERPINE2, TUBA1A, PTPRJ, LETMD1, RNASET2, A1BG, IARS1, SNAI2, RGS3, COL2A1, OXCT1, RIOX2, TMEM51, ANGPTL4, PILRA, ANGPTL2, A2M, GADD45A, F2R, DDAH2, ACAN, GPNMB, ATP6V0E1, INHBA, PRF1, SRP9, MAP4K4, CYTIP, RPL17, IER3, TIMP3, CYSTM1, PHETA1, HMGB1, PSTPIP1, MVP, SLC25A5, NRN1, CCT5, GOLM1, FLII, HSPA1B, RSRP1, SOX8, OGFRL1, CLMP, COL6A3, AOPEP, ZFP36, NSMCE1, SLCO2B1, NR4A1, TMEM263, ZFP36L2, BLVRB, DHTKD1, SLC29A1, ATP1B3, YBX3, SOD3, PCOLCE2, AEBP1, GBGT1, CST3, KGD4, SND1, PRXL2A, C11orf96, TUBA4A, IBTK, MAP2K7, NKG7, ATP6V1B2, PLD3, LIMD2, CERS2, SLC16A10, NDRG4, CPM, ARPC1B, PARM1, CREG2, CRYAB, CD320, COX7B, PDE4B, BTG2, MRPL3, PFKP, EDIL3, ZFHX3, DDR2, COXFA4L2, MXD1, GPI, P4HA1, ATOX1, PREX1, SBSPON, RNASE1, EHD2, FCGR2B, CORO1A, LY86, SH3BP2, ZNF385A, DOK2, NT5E, MYO1D, TCIRG1, HSPE1, ARLN, RHOQ, MT-ND2, HLA-DPB1, NME4, UAP1, VMA22, PACC1, AKAP6, RPL13, REXO2, ZEB2, ENO1, XKR8, PPP1R15B, DCN, SKAP1, MDFIC, TMED1, TXN2, GRHPR, PDLIM5, PPP1R7, CD96, COX5A, HSPA1A, RPP25, ISCA1, PTPN12, FGFR1, ADM, MARCKS, ATP2A2, TMEM45A, UQCRH, AFF4, CSF2RA, DDA1, MYO10, FSTL1, ACSL4, OSTC, MFGE8, MSR1, SLC39A13, PRDX4, NRIP3, RGS10, OGN, EBP, TRPV2, PTGER2, ADK, SCFD1, DGKZ, NDUFAF2, CYC1, NDUFC2, STAP2, RPL11, ACTN2, SEMA4D, TSC22D1, LYPLA1, SLC25A11, RGS1, RAC1, PSMB5, RTN4, CD3E, NDRG1, CXCL16, ATP2B4, ETS2, MRPS2, TNFAIP2, LCK, EXT2, MYO1C, TLR2, GPR137B, CD276, PFN2, CFLAR, UBAC1, DAP, CSPG4, OLR1, H3-3B, RPS29, BCL7C, EIF3E, SPOCK2, DDX5, PFDN4, MID1IP1, PRNP, FHL2, COL9A1, MRPL37, OCIAD2, JPT1, PTGES, NAMPT, PAGE2, RILPL2, CAV1, SRSF2, MDFI, APEX1, MRPL44, TMEM47, MAP1A, IL6, ANKH, RALGDS, KIAA0040, RGS19, MMP2, CLDND1, FAM162A, FAIM, MIDN, DNAJB6, HLA-DQA1, EMP2, LASP1, FHL3, RMDN1, FCGR2A, NENF, KDELR2, DKK3, FERMT3, CKLF, RAB31, COX8A, ATXN3, CHCHD10, APP, LITAF, AK5, CDO1, DPP4, CD163, TPM2, COL9A2, RNLS, NOP53, FNBP1, MRPS34, PTN, ISOC2, IRF2BP2, MCL1, SLC2A3, CFL2, ISLR, ATP5F1B, RCN3, NPC2, KIDINS220, EFNA1, RPS15, FBXO2, MT-CYB, LY96, CENPX, NRP2, TNFAIP3, URM1, CSF1R, GAS6, F5, SIGLEC15, AXL, FOLR2, DEF8, S100A13, MRPL11, ARV1, TMBIM4, ESYT3, COL12A1, PDHA1, OAZ2, MAP1LC3A, USP53, LBH, UBTD1, OSCAR, RPL27A, KRT10, TDRD3, RPL28, RHBDF2, TMEM176B, GTF2F2, SUCLG2, XPOT, BNIP3L, ATG14, STRIP2, ACTG1, APOC1, STC2, APOBEC3C, TIMM13, CADM1, STK17A, ZNF267, CTHRC1, FBXW5, SRSF5, ITM2C, AP2A2, CNOT12, RPL7, SRC, CXXC5, CD48, P4HA2, KYNU, LAT, IL7R, CPVL, MLF2, DRAM1, COL1A1, CD81, ATP6AP2, TPM1, NUCB2, PERP, AIG1, COL4A2, SUPT3H, EOGT, CCL2, BOLA3, DSTN, LOXL2, GLUL, GNS, NARS1, SLPI, MRPL40, CRIP2, MAGED1, CTSL, HLA-E, NDUFB2, TYMP, FCER1G, TXNDC17, CRIP1, MRPL50, MS4A4A, PSMC6, ETFA, GIMAP4, FERMT2, CHCHD3, MMP9, BEX3, PELI1, MAFF, TMEM9, PHPT1, CD37, CUTA, IL18, RPS12, GNL3, GHITM, NCF2, TIGIT, YIPF2, UQCRB, EI24, RGCC, CNIH4, THBD, RAB34, ATP5F1A, CD52, ICAM1, B3GNT5, PLXND1, CLN8, DUSP14, NIPA1, RUNX1, SDR39U1, SCRG1, GATM, TNNT3, SDCCAG8, NDUFV3, PLAC9, HLA-A, HIF1A, SNX10, TMEM255B, TACC1, NUDT2, FAM180A, EMP1, ARHGDIB, ORAI1, POSTN, ATP6V1G1, NDUFS8, INSIG1, CD83, IMMP2L, YIF1A, CD74, MT-CO1, CCL3, UQCRC2, HEBP1, LDHB, CD3D, FNBP1L, RPS10, PTRHD1, WTAP, SPON2, PEMT, PBDC1, NDUFA7, LY6E, H3-3A, CTSB, ARL8B, FKBP14, TM4SF1, NDUFB5, CA2, FCGR1A, RNF130, VDAC2, SPP1, LOX, PMP22, CNN3, CEBPB, IFI6, PCOLCE, BTG1, MT-ND3, PARK7, LYAR, COX7A1, ADAP2, TAF7, EVI2A, CHPF, HLA-DRA, BACE2, MS4A7, SLAMF9, H2AC6, MAFB, JUNB, CD8A, PTTG1, SH2B3, MAP3K8, MAGED2, IFITM3, CALCOCO1, EGLN3, LDHA, ENAH, CACNA2D4, NFE2L2, COX4I1, MAD1L1, SPHK1, MRPS30, GJA1, BTF3, EIF3K, PBXIP1, PYCR1, GOT1, PHLDA3, SPRING1, IARS2, SDC1, MLXIP, RPL24, TNF, CD69, COPS8, ITGB1BP1, PDGFB, CST7, CARHSP1, RPL21, GABARAP, SDCBP, NFKBIA, ATP5MG, SMARCA4, GALNT2, DHX15, PRR13, DLG1, COL5A2, SLC4A2, IGFBP3, ATP5ME, MCRIP2, PHACTR1, MSI2, AGL, FTL, C1QBP, SLC25A3, DSE, CCL4, MRPL43, LYZ, RPL9, CDKN1A, NDUFA6, HLA-DQB1, SUCLG1, STAB1, NOL3, PKIG, RPS4Y1, C2, S100A1, NPM1, CCL3L1, ABCA1, PLIN2, NDUFS3, SPINT1, MLLT11, FGL2, ZC3H8, KDM6B, SIRPA, OSM, COL11A1, SHTN1, RORA, CD55, FBL, HAPLN1, COL27A1, CLEC3A, GUCD1, ZFYVE21, LAIR1, SMIM7, PMPCB, CYTH4, HLA-DPA1, LYN, TYROBP, HSPB7, BCAR1, PLTP, CDK5, JAGN1, MRPL36, SDS, PKM, KLRB1, ERG28, MITF, ARL13B, SPNS2, ATP6AP1, ABL2, TM4SF19, DNAJC4, AKAP13, VPS26B, SNRPE, MEST, XPR1, DNAJA1, SLC30A9, PTGES2, NDUFS2, KLF4, AKR1B1, TMEM9B, SEC11A, SCARF1, BBLN, ALDOA, GAPDH, TUBB2B, SARAF, CISD3, TNNI2, CALD1, EIF4E, ID1, ATP6V0D2, MED10, FN1, VASH1, CTNNBIP1, HNRNPA1L3, PTPN14, ASAH1, CTSD, LGMN, MFSD1, PFKFB3, FGFBP2, TRAP1, TMEM91, S100A11, ECI1, IL2RG, TRIB1, SPR, RHOF, EIF3F, GRN, UGP2, MATK, MYO1B, S100A6, SYCE1L, TPGS1, ACAA1, CD33, SLC16A7, RHOB, ITGA2, MT-ND4L, SCOC, PRSS23, EVL, GOLIM4, TREM2, SHFL, MYL9, PLEK, OXR1, LSP1, GBE1, IFNGR2, ORAI3, SH2D1A, ZFP36L1, TMEM147, TNFRSF11A, OLFML3, CCL4L2, ESRRA, ARL6IP5, PLBD1, NDUFA10, CALHM2, CD27, MPST, ATP5F1D, PHB2, IGFBP5, CLEC5A, ITM2A, POLD2, COMP, ETFB, NNMT, IDH2, CTSK, CLEC2D, CPEB4, P4HB, SRSF7, ACAP1, COPS5, ID4, CSNK2A1, MT-ND5, PTMA, SMIM19, EIF3D, ATL3, RAI14, RPL36AL, PSMD3, RAB38, PLAU, FAM3C, SRPX, IL1RN, FILIP1L, SLC40A1, BATF, TNNT1, FAM114A1, RASD1, FH, SLC9B2, COXFA4L3, COX7A2L, HTRA1, MLX, HIGD2A, VSIG4, EEIG1, C1QB, GPR183, LPAR6, LGALS1, BGN, COL5A1, ABT1, HSPG2, MDH2, ADI1, MT1E, HYAL1, CALM3, ACER3, PICK1, SLC37A2, ANG, NR4A2, C1QA, FOSB, EIF3G, BDH1, PIGT, ECHS1, SRI, RHOH, DLX5, UQCRC1, PLAUR, ARL2, IL1B, CXCL14, CD109, TPI1, ITM2B, CYB5R3, PGF, RBFOX2, SLC43A2, RCN2, PLP2, ADAM8, CUL5, HILPDA, ARFGEF3, SQOR, MRPS15, COX7C, ATP6V1E1, NCOA4, ABHD2, PRPSAP2, CD2, CCND1, SELENOM, MGMT, BABAM2, RUFY4, OTUD1, COL9A3, HSPA6, RNF149, PRELP, ANPEP, MRPL57, AK1, TMEM140, TNFRSF11B, ZNF467, TPGS2, RETREG1, CARMIL1, SYNE2, HTRA3, ANXA2, NLRP3, SLC39A1, CILP2, UBA2, ATP6V0B, ATP6V0D1, CXCL8, UQCRFS1, HK2, TOMM7, DUSP1, CDC42EP5, SSR2, CCT3, PAGE2B, ATP6V1C1, NFKBID, ATF5, RPS24, PPP2R1A, IGFBP7, CCN1, NME3, ACTN1, ATP5PB, EGR1, SPATS2, LYST, IGFBP6, WFDC2, IRF1, LAT2, PRDX6, NUPR1, FPR1, CDC42SE2, MPG, CHMP1B, ACO2, HAGHL, ATP5MK, KLF6, LSM3, ITGA10, JDP2, NFATC2, GIMAP7, LGALS3, DGLUCY, RICTOR, SETD9, ELL2, EML4, HLA-C, CTSW, MGST2, CFL1, MAST4, ZFAND5, PTPA, HPRT1, MIF, HLA-DMA, PRRX1, TNS1, NFKBIL1, PODNL1, FMOD, TPBG, RCN1, EIF4EBP1, ATP5MC3, GLB1, STX11, RAB13, PTPRE, UBB, IL32, CD93, MT-CO3, RPS17, CCN2, ATP5MC2, HCST, CBLB, FKBP10, CKAP4, MNDA, EIF4A2, VCAN, COL1A2, COX7A2, COL11A2, RPL38, HYAL2, TIMM50, SPIN1, GNA13, COXFA4, NNT, WSB1, SLC2A1, PALLD, MRPL15, PRADC1, TTYH2, CXCL2, AKR7A2, C1QC, ADSS2, CLEC7A, SELENOP, MOCS2, MXI1, LSM12, CXCL3, COQ8A, OCSTAMP, LST1, SLC25A13, PTGS2, MIA, SOD2, UQCC2, CEBPD, HERPUD1, CTNNB1, ARPC5, GPR34, ATP6V1A, NDUFV1, RFTN2, TENT2, MGP, HSPA9, CCT4, SLC25A4, MATN3, GZMH, COX5B, KDELR3, POLR2M, STX8, GZMK, PABPC4, TMEM98, RILP, PSAP, PTPMT1, BNIP3, FKBP9, LILRB4, REPIN1, YWHAH, MPEG1, MAP1B, SAT1, FAM20C, MDK, VKORC1, LTBP4, MXRA8, DLD, STK4, PRCP, CNMD, MT1M, AQP1

Column: 42003_2024_5790_MOESM7_ESM.xlsx-1_Low_L81_specific_markers-Unnamed_0
Genes (2457): SLC39A8, MPDU1, FXYD6, MGST2, LILRB5, PRDM1, SNX10, ZFHX4, PNO1, CDK2AP1, CCL3, CLEC2B, EXOSC8, NUDC, NOTCH2, VRK1, TTC1, ENPP1, RPL34, SEC31A, CRIPT, CCT7, EIF2S3, ZMYND8, DYNC2H1, CRELD1, LACTB, COPZ2, UHRF1, MND1, CCDC50, MXD3, RAP1A, NFE2L2, TRIP11, UQCRFS1, POLR1G, ACTR10, MPHOSPH9, ADA2, ZFAND2A, PIGX, ATP5IF1, CAPN6, TCTN1, RAC2, ELOVL1, TMEM70, UBE2L6, ADRM1, CEP170, CCDC32, GALNT5, DNAJC15, MCM2, NDUFB4, RIC3, FANCI, CERCAM, USP12, FERMT3, PFKFB3, RAB11FIP4, GRIN2C, RPS3, ASAH1, PLEKHO1, SERPINF1, NLRP3, LIG1, RAP2B, UXT, LY86, BEX4, LKAAEAR1, C11orf58, CRTAC1, IL6R, TUBA1C, PRDX5, MCM7, PLAAT3, ASNS, PPP1R7, SLC25A44, HES4, PTRHD1, RUVBL1, KIAA0930, BUD31, SLC15A3, UBL3, ABHD12, TIGAR, C1QTNF1, RBM25, THRAP3, COX7A2L, HCLS1, TNFRSF1B, TTYH3, RGL1, GCA, KIF20B, GPN3, SERPING1, RBL1, ENO1, DOCK11, SMC3, PPA1, FEM1B, CAVIN1, ARPC5L, RIN2, CIRBP, COPS9, TGFA, PLOD2, RPS29, TBXAS1, C3AR1, LCP1, SLC44A2, EZH2, B3GNT5, DGCR6L, ITM2C, PALLD, CKAP2, BRCA2, TXNDC15, MPEG1, PLXDC2, GCSH, C1R, SGO1, HBEGF, FYB1, APOE, WSB1, NECAP2, COX20, PLEK, FNDC1, ETV5, STK40, ELF1, ZNF385A, IGFBP5, RNF7, NDUFAF8, PRRX2, TPD52L1, SLU7, FAP, ETV3, RAMP1, GMNN, RNASEH2C, SYF2, FMN1, THBS1, LMNB1, HMGCR, KPNA4, GPR34, ILK, AKR7A2, HSPA9, KNSTRN, PAPSS2, NREP, AIF1, TIMM10, AHI1, MITF, CD302, ATF3, PDLIM7, LRRC15, COPS4, SGPL1, CBR1, ARL4A, SLC1A4, KLF6, CCNA2, CD63, SDCBP, MARCKS, LIPA, EPS8L2, SMC4, PDE4B, RHOB, COTL1, STK17A, ATAD5, SMC1A, IGSF6, PSAT1, NUDT1, GBP2, CHADL, TPM2, CYRIB, ATAD2, PARVB, DEDD2, PDGFRL, NCF4, CCT4, ATP6AP1, GALNT18, TUBB, PPP1R18, GRINA, SERPINB9, SPAG5, WDR26, PDLIM4, VAMP2, TUBB2A, H2AZ2, KIF23, C1orf21, PLXNB2, EZR, TIAL1, COL6A1, PTGER4, GNAQ, GDF15, CIAO2B, IL18, RIF1, MATN4, FAM107B, PLEKHO2, STEAP3, PHB2, GNG2, SHC2, VDAC2, CD300A, GOLGA8A, LOXL1, FLRT2, CYCS, EPSTI1, CCNB1, PPDPF, FGFR1, MRPL36, CEP295, GON7, BUB1B, GALNS, DCN, TXNIP, CDC42, KLF2, PER2, GRN, TM9SF3, YIPF5, MMP9, NPC1, NTRK2, RPL19, MAOB, COL5A1, PTH1R, FPR3, LMO7, NAIP, RPL8, SGTA, OAT, KNTC1, PPT1, GATM, DNPEP, SYNRG, TRIM56, DYNC2I2, RPL39L, FLNA, NPEPL1, MATN2, DOCK10, CD209, VPS36, SWI5, ATP5MC1, PCNA, PAQR4, ARL6IP5, CAPG, MYO1D, GGA1, LAMB1, PAK1, PTPRC, DDX60L, ATG101, MIA3, ITGBL1, KRT18, SDSL, MAP4, ABCA1, TSPAN33, HYI, CREB3L2, VAMP8, VMO1, DNAJB6, MZT1, AURKB, PRSS23, GPSM3, CBX5, CD83, USP38, CD44, SRSF11, RBM47, GNB1, ARF5, SPAG4, PHLDA3, CFD, LMCD1, OSER1, GAPDH, CCT6A, ECRG4, TRAF1, UBE2D2, FAM229B, SMG1, CMIP, RHOG, PUF60, SLC39A7, ISM1, MPHOSPH10, ANXA2, SLC3A2, EIF3D, PDGFB, DOCK2, KANK2, UNC5B, TPD52L2, SUPT16H, SIVA1, HM13, SDHAF1, MPC2, STAT5A, CHD9, PNISR, ITPR2, EFHD2, ECM2, EIF4A2, KATNAL1, DUSP3, VPS28, SF3B5, TNFAIP2, DIXDC1, INPP5D, CDC45, DUSP1, DNAJC5, ZEB1, CEP89, TXNL1, CSDE1, SHTN1, RPS27, CDKN2C, SERBP1, NOL7, RANGAP1, UGDH, PLXND1, RAPGEF1, CTSH, NDUFC1, TIPE3, TWIST1, LST1, COL9A3, H4C3, MRE11, ADAMTS1, NRP1, S100A16, TMED1, MCM10, ADAM15, RCN1, ARL5B, SSRP1, THAP2, CCL4L2, PRDX4, BCL2L12, RASSF8, CLMP, UBR5, GET1, C21orf58, MCM8, DENND4A, FOXM1, CASP4, MAP3K8, IFI27L2, ORAI1, USP15, MIS18BP1, REX1BD, BFAR, TBPL1, NR4A2, SPARC, TNFAIP3, IFT25, TBCD, STXBP6, TNF, SDC4, PIK3AP1, FAT4, PLS3, IFIH1, KRTCAP2, PSD, RPL36AL, KLHL6, USP1, CENPH, SHISA5, SIPA1L2, TMEM59, MAF, GLIPR1, CTPS1, EMC4, FSTL1, DYNLT2B, SAMSN1, SCRG1, SH3GLB1, ATP6V1H, CD48, PPTC7, KIAA1217, MCM6, DIPK1C, HMMR, DECR1, IKBIP, EVI2A, EMP1, URM1, TMEM273, MRPS26, FAM174C, BCL7C, LHFPL2, PDLIM2, TAPBP, BRIX1, HPF1, SRP9, SPATA33, TMEM258, ZC3HAV1, BAMBI, COL12A1, TPRA1, RFC3, LASP1, SQSTM1, TAOK3, RNF187, PSME2, GOT1, CYB5D1, ANKRD11, COPS6, BTG1, DYNLT3, HLA-C, CD81, ITM2A, EHBP1L1, MMP19, RAB3IL1, CD58, TMEM14B, RHOC, BMP1, FAM111B, WASL, TPST1, SLA, GSTO1, HCST, SQOR, PPP3R1, IFT20, FBLN7, VIM, HLA-DMB, GPR137B, THBS3, SAR1A, CHKA, GOPC, IFI30, GLRX, MIS18A, SOD3, TXN, LSR, MYL6B, ATL3, PGM3, TLN1, COL1A1, TMEM160, LENG1, LAIR1, IFITM1, DIAPH3, ARRB2, ATXN2L, WNT5B, PDK4, OST4, GLUL, SCARB2, ATP6AP2, MATN3, BIN2, F13A1, ERN1, BCKDHB, B4GALT7, AMOTL2, BASP1, FMOD, TAGAP, ZNF519, RND3, ATP13A3, RNPEPL1, SYNE1, PTBP1, NDN, PEBP1, DGKZ, CYTH1, CTNNB1, IGF1, TWF2, COX7A2, ARPC1A, LMO2, TBC1D2B, TGFB1I1, MFSD1, CEBPG, MED10, PYCR3, SFPQ, ANAPC15, INSIG1, ID1, KCNG1, CFH, IRAK2, SIX2, LHFPL6, GLDN, USP9X, UBAP1, H1-1, ST3GAL4, ANKRD28, ASF1B, MRC2, CHD1, GFPT1, XBP1, LDHA, DPM1, RPS4Y1, DNTTIP1, PLA2G15, CDK4, MOAP1, HNRNPH3, PENK, VEGFB, LAMC1, TPRKB, CDKN2AIP, CSGALNACT2, GHITM, UBE2N, ZNF267, DNTTIP2, CYBRD1, TTK, RAB31, NKTR, MMADHC, TSPAN9, DLX5, SPG21, ORC6, GALNT2, CAV2, LONP1, GATAD1, BIRC3, SCPEP1, CYB5R4, TSPAN2, APP, YBEY, TBL1XR1, RTN3, CSF1R, TMEM123, STX7, HAX1, PHYH, OSTM1, NHERF2, TPX2, HCFC1R1, DDIT4, ITGAX, NENF, CENPB, PARP1, RBPJ, SIRT7, GADD45A, CAPZB, EIF4E, AHR, DEPP1, TFF3, FMNL1, KRT10, PKMYT1, VOPP1, EGFL7, P4HB, CLIC4, MAP7D1, SLC7A7, EIF3B, SYK, HMGN3, CFLAR, MCTP1, STX4, CAT, ICMT, TM4SF1, SULF2, PSMA7, PTK7, IFFO1, SDF2L1, CDCA3, VAMP5, SAC3D1, UBL5, TMCO1, SEMA5A, SHCBP1, KRT8, MBTPS1, CDKN1B, LAPTM5, MOB1A, GAS7, BRIP1, MCL1, JUN, APBB1IP, PDGFRA, TPRG1L, TBC1D14, METTL26, SYNGR2, NSMCE3, MEST, LOXL2, PRUNE2, THAP5, FOXC1, RPL27A, CRELD2, S100P, CDKN3, IRF1, ATP1B3, IFITM2, TMEM208, PDGFC, GTF2F1, NCAPD2, BUD23, PAFAH1B1, SCIN, PLEKHM1, CTTNBP2NL, BIRC5, HPRT1, SCD, BCAT1, GSTM3, SEPHS1, MXRA8, FOXP1, CD99, COL11A1, RCC2, ISYNA1, TSPAN6, TMSB4X, MMP14, MFHAS1, PPP1R10, ATP6V1C1, MGP, LYSMD2, C1orf162, CKLF, SCFD1, IDI1, STAU1, RPS24, ARHGEF2, EGFLAM, P3H1, COL8A2, TRIM38, LGALS9, FZD1, CTSL, FOSB, TNC, COPRS, ELN, TNFRSF18, FGL2, JARID2, TCERG1, AOPEP, NTMT1, UNC45A, ENAH, AHNAK, PLA2G7, LAYN, ACP5, KCNAB2, BUB3, MDFI, CCDC71L, RPL23A, CILP, PPIH, RPL5, LAT2, UBALD2, PTTG1IP, SYT8, TRPV2, THBD, ALAS1, P4HA3, LRR1, SLC43A2, ID2, OGFRL1, CDC50A, ODC1, WTAP, ROR2, HAT1, SH3PXD2A, MYO6, NDUFC2, NFKB2, TPGS2, MAPKAPK2, FCGR1A, GUK1, TMEM9, DYNC1H1, SAP18, ERF, COX8A, TMED5, LPO, CEP55, S100A10, SERINC2, AIG1, UCK1, CDCA5, ACAT1, DMXL2, PHACTR1, LRRC25, KGD4, RUNX2, ITGB3BP, CCN1, CKS1B, CENPF, PGK1, SPRED1, VPS25, NNMT, CXCL14, CRIP2, LCN2, FOLR2, MAF1, PLK3, RNPS1, ITM2B, CLSPN, CNIH1, FGFR2, VAPB, SNX7, LMF2, MFF, FLOT1, TSC22D4, TXN2, FKBP15, TLR4, RBM3, TOPBP1, GNPTAB, COL14A1, NPC2, PPFIBP1, SMC2, PICALM, PRKCSH, MT-CO3, SLC4A7, ARHGAP18, GJC1, AGAP3, APLP2, PMAIP1, CELF1, SLC38A10, LCP2, ARF4, NAA50, STK10, RAB5IF, HLA-B, BHLHE41, CDC34, FHL1, TNFSF13B, MAT2A, LARP1, HLTF, GINM1, IFIT2, ZBTB20, MALSU1, PRKAR1A, MRFAP1, ALDH16A1, ABCC5, MRM2, KDELR3, BAZ1B, LAMB2, NUP214, RNF114, NFATC2, WARS1, MFSD2A, ING1, COL18A1, NUCLEOLIN, SMOC2, NT5C3A, SELENOW, RANBP2, ATP6V0A1, FAM53C, RAD21, RFLNB, MACF1, PCMTD1, UQCC4, CPAMD8, SLCO2B1, TAX1BP3, ARHGAP45, XYLT1, LYRM1, CYP27A1, USP53, CHLSN, MAGED1, ADAM10, RAB21, RAB11FIP1, PCYOX1, PLEKHB2, MAPRE1, EMILIN2, CORO1C, PRPSAP1, PSRC1, SPP1, SH3BGR, FEN1, SORBS2, DUSP6, TRABD2B, ZMAT3, TRMT6, ADAMTS4, CZIB, TPR, FCER1G, MYO1F, MT-ND4, BID, SCAMP2, CCT2, ST3GAL6, MYO1B, COL5A2, WDR41, ACAP1, PHACTR4, PLEKHA5, TOB1, RNASE1, NOP16, IBSP, DNAJA2, TADA3, TRA2B, TMX1, PTPN22, DSN1, ZNF593, BST2, RBM38, TSN, DNAJB4, NAPRT, AP1S2, GAS2L3, FBN1, POLR2C, SLPI, NDC80, ATP5F1A, TTC3, ATF4, GREM1, PDLIM5, ATP6V0D1, NACA, DCK, PRSS35, SLC1A3, TUT7, TNFAIP8, SKA2, LTAP1, POLA1, OGFOD3, CHMP4A, PARP14, SLC39A13, MTHFD2, CCN6, NCKAP1L, LRIF1, SENP6, TARS1, SLC44A1, CCDC12, RNASE6, ADGRE5, GMPS, MAPKAPK3, ANPEP, DHPS, TXNL4A, CCND2, FKBP7, A1BG, TK1, ACER3, IDH3B, PPP3CA, ITSN2, FKBP14, SNX18, DSE, CHST3, CMTM6, OMD, SAP30, FOXA3, G0S2, PDCL3, SDHD, HAVCR2, GGH, PLOD1, FRMD4A, DPCD, AMDHD2, FADS3, STMP1, SDR16C5, ASPM, NIFK, CXCL1, SSBP1, POR, RAB34, PKM, TLR2, TRPV4, EPHA3, NFKB1, FAM114A1, ATRAID, FAM20C, AP2A2, CAP1, PLPP1, WWTR1, HABP4, SSR2, DAZAP2, MAP2K3, OGFR, PAPPA, RPS17, RFK, VASN, TRIR, ARLN, LOXL3, IL1R1, ARCN1, RIPK2, STK24, PARVA, CCNDBP1, CBX3, ACYP1, PCF11, DDX21, CIB1, EPYC, IRS2, CDC42SE1, GRK2, CFAP97, SKIC8, SAMHD1, FNBP1, MX2, NSFL1C, VDAC1, MAP1A, VEGFA, GABARAPL2, MASTL, CCNH, PRNP, EFEMP2, RCN3, ADSS1, TIMP1, DOCK4, EXTL1, MMP13, OTOA, LUM, CD40, CHAC1, CCR1, EMB, AKR1B1, GLT8D2, KIF14, MSR1, PSMA1, NBDY, HEXB, LYSET, BAZ2B, RNF113A, NBL1, N4BP2L1, CD86, PPP1R12A, MDK, MYBL2, STK4, CCNB2, MAP4K5, SUSD4, PRC1, SLC9A9, TFG, ZBTB1, WASHC4, ARL4D, ARL2, MRPL18, CENPN, LARP6, UBE2D1, PPP1CA, HSPA1B, PCOLCE, BZW1, RAD23A, LMAN1, SH3D19, CTTN, CSPG4, PPP2R2A, SOCS2, MID1IP1, LSP1, SLC7A8, SFRP4, H1-5, RGS16, BLVRB, COX7A1, COPZ1, NUP62, FCGR3A, DAB2, PARVG, MEF2C, ALDOC, SLC39A4, SNAPC5, MYL9, PLXDC1, KIF22, IMP3, P3H4, CEP152, SCAF4, SLC1A5, RIOK3, RELB, MFSD12, BCL2A1, ITGAE, NUFIP2, TUSC1, CRISPLD1, SCP2, UQCR10, SPC25, ICAM4, TCF4, CLN8, RNF213, IDH1, EPB41L3, SURF2, PIK3R1, HLA-DRB1, PRIM2, TNFSF15, TPBG, PEPD, PRADC1, RIT1, HPGDS, DNAJB2, GNPDA1, LTBP3, ENHO, ESD, RPL21, COL6A3, EPDR1, CCL3L1, COA1, MAP3K11, STOM, ACTR3, SNRPA1, SPC24, SIPA1, NCF2, CPE, RUNX1, MT-ND1, KIF11, RECQL4, UCP2, SRSF10, PSMB1, STK17B, MTHFD1, SDE2, PPP1CC, SPHK1, GPT2, TUBG1, GINS2, C1S, ATF5, RFLNA, TOMM22, SHC1, ALOX5AP, EIF1B, ATP5PF, PNP, ANKRD9, STARD3NL, SNRPA, IFI6, ADAM9, RGS19, GASK1A, DUSP4, COL9A2, IFIT3, GK, POGLUT3, DNAJA4, ESCO2, H2AC25, ADAM12, MNDA, ZDHHC12, RFC4, TANK, POLR3GL, FOXD1, MRPL43, TRMT1, CREB5, SOD1, FAM3C, TOMM20, SRPX2, KIFC1, EPS8, PAIP1, DNM2, FADS1, TFEC, POU2F2, ID3, DEGS1, MAD1L1, YWHAH, CDC42BPA, FUOM, RAB20, CCDC34, AK2, MIA, DTYMK, BICC1, RRAGD, MAPK13, SLC17A9, SRI, GPSM1, HAUS1, RUNX3, COMMD6, DTWD1, SLF1, ALYREF, STK26, PDGFRB, VILL, SNN, ATP6V1E1, WWP1, TET2, TIMM8B, C1QC, TELO2, MRPL50, BLOC1S1, LYN, CCDC80, TSPAN14, YTHDF3, NXF1, BIN1, C1QB, CSNK2A1, AKAP13, SNU13, CLEC18A, GPC6, MT-ND2, CAVIN3, HCK, TP53RK, WASF2, ARHGAP4, DDX3Y, DLGAP4, EPHA2, SMARCA1, MED13, PLEKHM2, RGS3, GMFG, SMOX, FAT3, PSIP1, PLPP4, TCN2, TNNT1, CGAS, BDH2, OS9, ZSWIM6, C1QA, HSPB7, VGLL4, ZNF524, TFPT, HLA-DQA1, CHML, C1QL1, AP2M1, TRAPPC6A, PNPLA4, IFI27, SELENOP, REL, ATP5MF, DARS1, SLC39A6, LARS1, PTAFR, CNBP, HOXB2, HLA-DPA1, CD33, ITGA5, UBXN1, HMGB3, ITGA4, RARS2, RAMP3, PTPRE, SLC29A1, CCL2, EOLA1, IL1B, TMED2, MCOLN1, NCAPD3, FBLN1, DPY30, CIAO2A, SNX6, COPB2, DRAM1, CHIC2, SHISA9, SGO2, MS4A6A, EIF5B, MXRA5, RNF149, FEZ1, ACTB, CSNK2A2, THBS2, DLC1, HMGA1, NOL3, WAS, COX6A1, TRIQK, ROBO1, POLD3, IFNGR2, PPIL3, RTCB, BEND6, CDKN1C, C1orf54, TENT5A, B4GALT2, PANK2, DOCK8, VAV1, MRPL41, GLRX5, S100A1, CYTH4, MCUR1, RPL9, MNS1, ME2, MMP2, LPCAT1, ABL2, ACAN, SPI1, ACTL6A, CPVL, TMEM238, PA2G4, RYK, GCHFR, SMDT1, PLAGL1, CD9, ITGB2, OTUD1, ILF2, CXCR4, ATP5F1C, SMAD5, FES, LYZ, PRXL2A, CEP15, BEX3, NFKBIZ, FBXO5, COL15A1, EIF3H, MT-CYB, BRD2, CD163L1, CEMIP2, LTBP1, SNRPN, GJA1, TCIRG1, RFC2, DRAM2, CACNA2D4, CASP1, CD163, B3GNT2, NSMAF, PNPLA8, KAZALD1, HSD17B10, SLC14A1, DHFR, KIF2A, PCLAF, PDGFA, RETREG2, RASSF5, FILIP1L, MAFB, ASPH, PSMB7, OCIAD2, NEBL, FKBP3, LIN7B, SHFL, NCAM1, SGMS2, KYNU, CCNL1, IFI27L1, FLNB, OSBPL1A, SEMA3C, COL4A2, RASGRP3, ATP6V1B2, SLC12A7, CYSTM1, CTSB, RASSF4, SAT1, CNDP2, PIP4P1, ADK, IGFBP4, CD68, ISG20, LY6E, H1-4, GNA13, VASP, NUDT8, ANKRD10, RAI14, DDR2, UBA2, SNX9, CALD1, MIDN, CLIC3, FCGR2B, NME3, TTC32, CDC6, PPP1R14C, THAP7, BEX2, CHRDL2, CXCL3, IFT57, CD59, HLA-DRB5, CBX1, CNMD, AKT1, FOXN3, EGR1, IDH3A, MXD4, SERP1, TP53I13, NXN, CDK14, GGA2, BCL2, MFAP2, NCAPG2, TEX30, BAZ1A, EEF1D, PSMC3IP, AEBP1, EBP, FAU, OXR1, ANKRD36B, FKBP2, PFN2, CORO1A, EXOSC9, TRIM4, LCMT1, CPNE3, COL3A1, LDHB, NUSAP1, SELENOM, RNASET2, FRMD6, ZMAT2, RAD51AP1, HAGH, TMEM119, C1QTNF7, UBE2E3, LIX1, DDX3X, GNG12, FNIP2, ARMC10, ARL8B, HSCB, ATP6V1F, CALR, S100A11, COL1A2, EHD1, PPP1R1B, CYRIA, CA12, TMEM63B, NR2F6, BBLN, PDPN, RAB32, JUNB, PAWR, SLC27A5, GPRC5C, AMPD3, APOC1, KDELR2, NABP1, RPS8, EPB41L2, GPX7, CES2, ITGAM, CKAP2L, ACBD3, PAICS, TNFRSF1A, SDS, ZSCAN18, CDK2, MCM5, ANKRD35, ARHGDIB, RP9, DPP7, RTKN, ATIC, C5AR1, PLAU, SH3BP5, ECM1, CSGALNACT1, RNASEH2B, LMO4, PILRA, TRIB3, VCL, MAFG, ERG, ADM, C12orf57, E2F1, RASSF2, DEPDC1, HOMER3, HILPDA, NDUFV2, FYN, LIMA1, CTSA, TIMELESS, MGST3, CD37, NAP1L1, CCM2, PPP1R15B, MSRB3, TMEM97, SH2B3, PPP1R3C, TMEM263, URI1, THBS4, NFIX, GDF10, MT-ND5, MRPL46, IGSF21, NSD2, C5orf15, TAGLN2, RPL6, MYC, ACTN1, IRF8, POLE, GPSM2, SURF1, RSRP1, BNIP3L, SNX2, CST3, CDK1, TRPS1, CHEK1, PGAM2, SPRING1, DLGAP5, PRELP, CRLF1, CSRNP1, RAP1B, CENPU, HACD3, PAM, MCM4, CDC42EP1, PLOD3, HMGXB4, ACADVL, CRYAB, NFKBIE, ITGB5, HNMT, ACTA2, NLRP1, DST, STX3, ARF1, REV3L, RBCK1, DDIT3, HP1BP3, CYBA, CHST7, TYROBP, MAD2L1, NRIP3, BACH1, ST3GAL1, TMC6, MSRB2, GOLM2, DTD1, MRPL33, ABRACL, DDX46, CORO1B, PHF19, P4HA1, PYCR1, PIMREG, CD47, ICAM1, ZEB2, SMOC1, CUTC, SELENOF, SYTL2, NEU1, IL16, NPDC1, EDEM1, MGAT4A, TOP2A, VKORC1, PDLIM3, H2AC20, MYO5A, RILPL2, GNA15, FOS, SPATS2L, MCM3, TM2D3, CD248, RPL26L1, MRPL22, ASPN, LZTS1, FCGR2A, KRAS, LAP3, SKP1, OLFML2B, GALNT15, MSN, RGS2, CD74, MKNK1, NUCB1, MT-CO1, CCDC85B, RPUSD2, PLD3, CD93, BRCA1, ATG3, FOSL2, CADM1, RHOQ, CDC20, RALGDS, FAT1, ANTXR1, CA2, RNASEH1, C2, DNAJC9, COMP, ARL8A, RP2, CTSF, EIF4EBP1, ACBD6, EIF3J, CDH11, OAS1, B2M, CENPW, ACOT7, ATP2C1, GALNT1, PCBP1, USE1, PCSK2, STXBP2, PRKDC, RAB2A, CXCL8, ODF2L, SERPINB8, RNF181, ZNF503, TUBA4A, MGAT1, TYMP, FSCN1, FBXO32, ARAP1, CCHCR1, SLC75A1, CELF2, ADCY3, GLA, LY96, ZNF581, CALM1, ARRDC1, AIDA, LMNA, LPXN, MIMS2, NBPF19, NT5C, BUB1, MTSS1, ATP6V1A, CCSER2, HDAC2, PODNL1, ARHGEF10L, CALU, RC3H1, SRSF5, MXRA7, TUBB2B, DUSP2, LBH, EVA1B, ANAPC16, STAT3, NFKBID, COMMD3, THOC7, HLA-E, EMID1, PSMB5, MKNK2, BOC, ANKH, FCHSD2, LGALS3, SLC35E1, CHCHD10, ANKRD65, ANGPTL2, PLIN3, LPP, ELL2, DNAJA3, CHMP2A, GSTK1, POC1A, HIF1A, CTDSPL2, TPP1, CFAP20, CD14, NARS1, CREG1, CAMK2D, IFI16, EPC1, MAGED2, CLPTM1L, CCDC167, ENY2, FCHO2, PLEKHA2, NCAPG, PBX3, KCNN4, OLFML3, COMMD4, GPNMB, NOB1, PAPSS1, ACSL1, PRRX1, SYCP2, RASSF3, PPIB, FAM162A, NCOA4, REEP3, NDUFA12, UBE2M, TMEM134, ERGIC3, OGN, SOD2, HELLS, TRMT112, TMSB10, MIMS1, SERPINH1, COL16A1, CD4, HSPA5, CCND3, ARHGAP11A, JTB, ABI3BP, STK39, DNAJC2, CHAF1A, GLRX2, THEMIS2, PRPF6, ARGLU1, NUMB, DDX5, ENG, RENBP, KCMF1, CCND1, TIMP2, CTSZ, PTPRJ, NDRG1, ASAP1, S100A9, CCDC124, CHTF18, SETBP1, SIGLEC1, MS4A4A, VPS37B, CCDC18, MMP24OS, MATN1, CORO7, RBP4, ZFYVE21, TP53BP2, ATP5MC2, MELK, UNC93B1, MRC1, JDP2, HSD17B11, BNIP3, TMEM179B, HSPB1, SPTLC1, RPL38, NXT1, FAM120AOS, FTH1, CSRP2, SLC16A10, PIGT, NPL, MCRIP1, ATP1A1, TMEM45A, GOLM1, SMAP2, PRICKLE1, TXNRD1, TMEM51, SLC37A2, LRRK1, SGK1, STUB1, GXYLT2, NUPR1, FARSB, SNRPE, DCTN3, GM2A, CARD16, RPS19BP1, TSR3, CD84, MYO9B, RGS10, IQGAP2, CLU, MLF1, SLC8B1, CHD2, PLEKHJ1, HNRNPDL, KIF5B, GTSE1, SCX, SEC24D, CENPX, GAS6, TNNT3, RNF24, AKIRIN2, ZWILCH, SPCS1, SRP19, CCT3, SLTM, SNAPC1, PPIF, HLA-F, DDT, DKK3, TMEM106C, IPMK, M6PR, LUZP1, CA9, AFF3, SRPX, TPM1, NCAPH2, ORMDL1, UBE2S, NRGN, BANP, IFITM3, FARSA, ACTR2, LAPTM4B, S100A13, FERMT2, MT-ND3, EVI2B, GPR183, PSMD7, TAMALIN, FKBP10, PECAM1, CD28, TNS3, PXMP2, NASP, EEA1, NPAS2, HSPG2, SEC61G, PDIA5, LDLRAD4, DHRS3, S100A4, SRGN, DESI1, TES, RAB10, CPQ, CDV3, NRN1, CUEDC2, NR2F2, DUSP5, TRIM28, MICOS10, WFDC3, ERRFI1, MGLL, HTRA1, FST, P2RX7, TSLP, CREM, LRP1, SH3BGRL, TENT2, IARS1, SEC61B, TMEM107, CDT1, CD151, RACGAP1, SUMO2, KCTD12, BBX, GNG11, BRI3, FBL, UAP1, ZNRD2, TLE4, RBM22, ZNF367, WDHD1, OAF, GTF2H5, STRN4, SOX4, GSPT1, ZFYVE16, FSTL3, CSNK1A1, BMP7, KDM5B, CDK6, FCGRT, PLAC9, PGP, TBC1D9, RIN3, ERI3, TREM2, SPAG9, SNX3, ADAP2, GALNT10, ARL3, SDC3, VCAM1, PTPRD, CREB3L1, KIFAP3, VSIR, ENO2, USP36, ANAPC5, COL8A1, KNL1, ZC3H12C, NFKBIA, GMDS, TPI1, MCFD2, TMPO, STAB1, HLA-DMA, KISS1R, DSEL, RPL22L1, SNTA1, RAB8B, SP110, FANCA, PLSCR1, UQCC2, RPL15, QKI, HELZ, CLEC7A, SFRP2, ITGA11, COL6A2, GSTA4, SGTB, KIF2C, ARL4C, CANX, HDDC2, SESN2, CDCA4, ANXA5, LILRB4, ADAMTS2, SF1, RAB18, DESI2, CXCL2, CHMP2B, RB1, RPL29, SSPN, MCRIP2, PTPN6, PAG1, SGCD, GPAA1, MLEC, ZFAND5, TMEM98, SSR4, ZNF703, IMPA2, GPR108, FAM111A, CFAP36, NR1D1, HLA-DPB1, CMYA5, FAM89B, SLC2A4RG, TCF19, CISD2, NAP1L4, SRM, TGM2, TGOLN2, RASGEF1B, AUTS2, LRRC45, CENPM, RPS10, SLC35B2, HLA-DRA, TTL, NUDT4, CHMP1B, PLIN2, RAB7A, SDC2, CD109, TGFBR2, BSG, LRPAP1, SUMO3, ARF6, NUBP2, C6orf62, RABAC1, VCAN, MIER1, DPT, CYTL1, SLC2A3, KDM6B, CTHRC1, XRCC5, GFPT2, ANLN, SLC12A5, ARL1, CHID1, AMD1, EXOSC5, COL11A2, MALL, CENPQ, SMIM10L1, TRMT5, IL10RA, LGMN, LIMCH1, NRG2, TCEA3, PKIG, LGALS3BP, TACC3, ITGA10, IFT22, SKA3, GALK1, YWHAZ, AAMP, CYFIP1, NUPR2, BLVRA, LPAR6, USP14, HSPA6, POLR2H, EHD4, CAPN2, AURKA, SERPINB1, NCF1, GZF1, SMCO4, ARID5A, ANOS1, FRZB, GDF5, CXCL16, JAK1, KBTBD8, PBK, TMBIM4, SERTAD4, STARD3, PTPN18, SNRPC, CSE1L, ZNF331, CLCN7, RRBP1, RSRC2, STX11, CCL28, RRM1, ZDHHC4, ISG15, BARD1, MPP1, GNS, ARHGAP26, CLN5, TRIM25, TFDP1, MT-ATP6, P3H3, NUF2, MTDH, COXFA4L3, CHSY3, OAS3, COL27A1, STX8, HNRNPR, RRAGC, RAB35, TMEM50A, TNFAIP6, UBE2C, ST8SIA4, FN1, FKBP11, INHA, HSPH1, NADK, GMPPB, RAB5C, LMNB2, PTPN1, ZNF385B, CD53, MKI67, MMP23B, BOD1L1, TUBA1A, CDK16, CTSS, WFDC1, NFATC1, ATG12, RRM2, EMILIN1, NDUFS7, RGS1, CDO1, RPS6, WDR76, OSTC, KIF1B, FOXK2, PPIC, BGN, PTS, VSIG4, TRIB1, GADD45G, CAMTA1, RIPOR1, SOCS3, UBE2T, RCN2, DAPK1, DOK2, TAF7, PTMA, ID4, STK16, BAD, AK6, SWAP70, SEC23A, SLC11A2, ZWINT, NPW, KLF3, EIF4A3, CYBB, DNAJB9, MS4A7, TMA7, ABI1, CIT, TAX1BP1, OLA1, LEPROT, SPCS2, IRX3, KIF4A, PLAUR, FGF7, GASK1B, NCEH1, CENPK, ANKRD36C, MAN1A1, CCL4, ABLIM3, TRIM52, TAGLN, GFER, ARID5B, HLA-DQB1, CFAP298, PI4K2A, CTNNAL1, FRMD4B, GLT8D1, TAB2, MYDGF, CNN3, GRB2, FXYD1, RASAL2, HMGN1, ZNF292, SH3GL1, MYOF, IVNS1ABP, RHBDF2, TMEM230, MAGOHB, BMP2, BMP2K, ECT2, HMGB2, TNFRSF14, CALCOCO2, MARVELD1, NDUFAF3, GPRIN3, DDAH2, AP1B1, DAD1, PSMB6, DSP, HOOK2, ARPC5
